Gene lists read by software from the paper's tables and supplementary files (Rummagene). Names were converted to human gene symbols, whatever the organism studied; row order is not kept.

Genes (198): AKAP1, MAPK1, APOE, TNFRSF1A, RPL13, HS3ST6, PGM2L1, CERT1, SPTBN1, KCNE1, WNT5A, RNF31, SYTL2, ARL2, ANK1, KCNK4, H3-3A, LRRC10, SNAP23, AP1G1, GRB2, DYNLL2, SIAH1, KHDRBS1, CAT, TRAPPC10, MDK, PKMYT1, NOA1, TAOK1, KIF11, KIF13A, EDEM2, HERC1, DENND3, QTRT1, DCSTAMP, TAC4, MYF5, BAK1, TGM3, NUMA1, NEIL2, IL17RE, ARHGEF11, RPTOR, SCTR, SHH, TSG101, SMARCA4, KRTAP29-1, PTPRN, KCNJ3, OR6Q1, SOX8, LAMP2, ZBTB7A, EIF2AK3, TRIM16, DLG1, SPRY2, RAB40C, NRTN, ACSL6, PELI1, ITGA3, SULT1E1, SLC6A9, MMP23B, METTL21C, TTLL5, CAPZB, PNPLA6, DBNL, RFX8, EFNB3, NEK10, PIP4K2B, NPFF, ATMIN, SCG5, STAT5B, FMOD, HHIP, CX3CR1, PTPRM, VCP, MAEL, GPSM2, SFRP2, DRD2, KLKB1, LIPG, HSPA8, LAMTOR2, STEAP3, MTCL1, LEF1, SOX3, PI4K2A, CNPY3, BIRC6, CCNE1, PTPRF, HYAL1, OR4A5, CORO1C, PRKDC, SNRPD2, INTS13, KCNQ2, SPG7, PAXX, MPST, UROD, SFN, APTX, ACTR2, COL5A1, SATB2, DUSP16, ARRB1, WNT10B, CD27, GREM1, PDE4A, AXIN1, OR7G2, CTCFL, SLC28A1, P2RX7, FKBP1A, NLGN1, PSMB5, PARVA, BAX, AVPR1B, ABCA1, FIG4, AGER, COX17, TNFAIP2, SPEN, GALR2, CFAP20, EPHA1, HNRNPA1, PROZ, DMAC2L, KIF4B, UBE2B, PFKM, ABCB10, COX5A, SARM1, DEPDC7, MBIP, PRAMEF22, CD33, ADAR, PHB2, GABRA3, LMO3, DAB2IP, ADCY1, PPP1CA, RPL6, TGFBR1, ZNF280C, ATP6V1B2, NFE2L2, ZNF438, APCDD1, DNMT3B, AIM2, KCNA4, IFITM3, ZNF488, TNIP2, DEK, YWHAE, ZFPM2, CAMK2N1, TMEM64, SLC7A7, SSTR4, EIF4A3, PMVK, KCNB2, KIF17, TAS2R39, PEX14, NUP54, TLR4, SPHK1, ACADM, CXCR4, ETV5
Column: pone.0200003.s006.txt--Unnamed_739

Genes (193): CNTF, LAIR1, LGR4, SETD2, OR4Q3, S100A12, SMAD7, SOX9, RPL13A, HOXA2, TBC1D21, ATP6V0A2, ADRA2A, GSK3B, MYLIP, ACOX1, GPER1, HM13, CHMP2A, RPS4Y2, NPAS2, MUC20, FMNL1, MID1, USP32, PDGFB, CEP55, PSMB1, NME5, ERCC6, NRDC, WNT5A, PAWR, KIR2DS2, HLF, F3, AR, ZIC1, DAP, LIF, LPAR1, NACC1, DGKI, MUC3A, SBNO2, CLDN3, RAP2A, MR1, ATP5IF1, IFNA16, EIF4B, RFLNB, CTLA4, SLC17A9, FHIP1B, OR4A16, ANGPTL3, ZNF680, CYGB, NDUFS4, PDE9A, SCAMP3, FRS3, L3MBTL1, MAP2K1, CTCF, SLC46A1, SLC38A1, ARIH1, OSR1, APLN, CREBBP, XCL1, HTR2C, NR2F2, BAG4, CNR2, WNT11, DIAPH2, ELMO1, FGF21, OR8D4, CX3CR1, PSMC4, PTER, NFKBIB, SNF8, GCNT1, RRAGC, MYLK3, TNFSF4, XK, OR2B2, CLSPN, FUZ, WNT4, AMBP, KARS1, TTLL13, CASP8AP2, PTPA, FFAR2, APP, RAB11FIP5, KAT6A, TMC2, DLD, MINK1, ARSB, TOR1AIP1, DTNA, STYK1, ITSN1, MIEF2, EFNB2, P2RX2, SIX3, CD3E, RAB14, BRCA1, PDGFA, LDLRAD3, PPM1D, KIRREL2, SLC4A3, PIGL, DRC4, C5AR1, YKT6, ALDH2, LRRK2, PTPN14, GABARAPL1, GABRB1, KIF18A, TCIM, CNIH3, CNGB1, GCC2, FAIM2, PDGFRB, ATR, RAG1, PLPP3, PRKCZ, BCAP31, WNT3A, RPS18, ARHGEF10, CAD, AEBP2, PLCXD2, TBXT, RBM26, GABRA1, ZNF157, VTI1A, PYDC1, MYO15A, LPCAT2, ERCC6L, SLC25A16, VGF, MTDH, ARHGAP6, UBA1, PLCB4, DGCR8, H2BC1, PSMD2, P2RY12, JUND, GHRL, MSX2, PLEKHA1, COQ7, NR1D1, MAP3K12, UBE2B, RARB, TBC1D10C, YY2, CTSB, RINL, SVIL, MYH14, WDSUB1, MUL1, IQGAP3, MYH7, CNOT4, ADRA1A, PPY
Column: pone.0200003.s006.txt--Unnamed_740

Genes (197): GPHN, VPS33A, TEK, CSNK1E, HOXA11, RASD2, CCNT2, ADGRG1, DOCK7, CC2D2A, BMP2, CHCHD6, TRIM39, OR2W1, PMPCB, RRAGD, C4B, TAB2, MAPKAP1, FGF4, NCOA1, VCAN, TBC1D7, POLE4, DST, PEX2, NDC1, CDC42, NRP1, DPYSL3, NKX2-1, PSMB6, CYC1, GATA4, ADCY7, TGFB1, UCHL5, PAK1, ACACB, FMO1, KIF13A, RNASEL, FAS, SPDYA, PLEKHG2, CCL5, KLHL7, RPE65, ABL1, TLR9, ICMT, NOTCH2, SPTBN4, TAP1, ANOS1, BET1, CD80, MAP2K5, PKD2, FLT3LG, SRPRA, VPS4B, HJV, CD1D, MAGI2, GAL3ST1, HPN, CTNNB1, APEH, VEGFC, ARSF, MYO7A, NPC1L1, KCNK3, YARS2, SMAD2, APOE, GPIHBP1, LMF1, ZBTB16, HHIPL1, STX18, CCR9, FGF3, EBP, BAIAP2L1, NF1, OPRD1, SLC6A8, RASGRP1, SMAP1, CDC6, GAB1, GRIA4, PDGFA, PTGS2, SYF2, DNAJA3, H1-8, ADORA1, RET, CAMK1, MMP9, IMMP2L, ABCA1, C5AR1, SYT7, THRB, OR2H1, MRGPRX1, CXCL8, HTR4, JARID2, HNRNPK, PTGFR, TTF1, LRPPRC, EDN1, FZD3, OR4A15, ZBED3, ILK, GRIN3A, BPIFA2, FBLN5, TRPV5, ITGB4, SIRT1, LAT, DDX21, LMO4, NXF2, PNPT1, DDHD1, TBXT, NFE2L2, NKX3-2, ZNF830, CLDN5, MPL, U2SURP, AGTR2, BBS5, SHTN1, SLC26A8, NEK2, ZNF613, ATP10B, UBA7, F9, FOXS1, KCNH6, FURIN, EGFL7, KCNJ8, SHC1, DIRAS3, PACRG, MTERF4, CDC23, ROPN1B, IL5, GRIN2A, NTRK1, MEGF10, PLA2G6, NOL11, SAR1B, ALG8, MYCN, STN1, CKMT2, PRTN3, IFNA7, TRIM32, CPS1, RBBP4, ZNF676, FOXC1, OR5B3, IL1B, ABI1, CCL11, P2RX2, P4HB, WNT5A, CGAS, CASP8AP2, ZRANB3, EZH2, YAP1, IFNG, ISL1, MSH6, MYO5B, TOP1, GLB1
Column: pone.0200003.s006.txt--Unnamed_741

Genes (194): OR5AS1, PRUNE1, DLG2, DICER1, KIF23, PDZD7, STRADA, DUSP4, INSIG1, GAPDHS, SLC23A2, DIXDC1, CALB1, DERL1, PFN3, PLD4, UBE2I, SPDL1, SLC20A1, MILR1, TRIM36, RAB3IP, LIG3, MUL1, UBE2A, SDC2, CEP350, KAT8, TSEN2, IFNG, KIF24, STK24, PKDCC, AKR1C2, SLC26A1, BNIP1, TUBGCP5, CAMK2D, SMAD4, EMG1, WNT5A, GPR158, RMND1, ASB16, PEX5, CHMP5, PLAGL2, ACSM1, TMEM201, GRM8, RPA1, VIP, RPS27A, CLCN2, ARRDC3, FSTL4, GUCY2C, IGBP1, PDGFRA, DAZ2, SFRP2, ABCG2, FLRT2, MIOS, TH, RGS20, HAP1, MIEF2, SLC22A8, CYP17A1, KDM5B, ALDOB, IL12RB1, SLC9A4, RPL7, FLRT3, WT1, GPIHBP1, CDKN2A, GPR26, H3C10, FMO2, SLC39A12, SMG1, TBC1D10C, KNSTRN, OSBPL5, TSPAN6, TFAM, SRRM4, MOV10L1, CCR2, MYOD1, OPN4, GBX2, ANXA6, NDUFS6, SIGLEC16, COPG1, TMPRSS6, BMX, SATB1, IMPACT, PARD3, NECTIN1, CTNND2, LILRA1, OR4X1, CCNY, POLR1H, ZAP70, DYNLL2, CSK, WDR19, STC1, NUDT5, GOLGA4, PKN3, AHI1, CD247, MCM7, CTNNB1, EDEM2, VRK1, CDCA7, IL23R, IFI6, SYT3, PLA2G1B, DERL2, CACNA1I, ACTN1, NEK4, ERCC2, NUP62, PIK3R1, ZNF502, RBFOX3, SIRT2, F12, CNGA4, B3GNT4, STYK1, COG6, CRLS1, GRIN2A, XIAP, MPV17, HMGCR, NRCAM, KLK6, CHMP1A, HIP1, EPM2A, RGS14, SNPH, STOX2, CACNA1G, BBS4, FXN, ARSL, SYK, HSPD1, PSPN, DLX3, GNAQ, GLIS1, TNIP2, VEGFC, ZER1, CCNA2, PLPP3, OR10W1, TIMP1, CLCN6, MTHFD2, TCAF1, PITX3, PATE4, MORC3, LGALS14, RIGI, CHD7, KLHL14, FGD4, UBXN1, BMP6, CD36, RRAGA, DROSHA, TXK, TLR5, CCR5, FCER1G
Column: pone.0200003.s006.txt--Unnamed_742

Genes (197): OXT, RASAL1, FEZF2, PSMD1, CELSR1, PSEN1, CEBPE, PGLYRP3, SLN, BAIAP2L2, RIC8A, PTPN11, TF, NLGN1, TOPORS, CHRFAM7A, TPD52L1, GPI, KDM5D, NEU1, ATP1B3, SLC24A5, OR4F15, CAMK2G, TLR7, IL36RN, NCDN, PLA2G1B, PCSK9, CXCL16, SLC9A3, CA9, STAT1, TNK1, ELAC2, TNF, KLHL1, IFNA6, GABRR2, ACE, PTDSS1, SUPT4H1, EPHA7, TLN1, DUSP1, MSH3, TRAPPC5, ATP5PO, MID2, DGKK, AVP, WLS, DAG1, ATL3, SORL1, NFKBIA, OXA1L, ETNK1, IRAG2, PPP3CA, PIN1, DDIT3, NPR1, TFDP1, TNIP3, GAD1, RTN4RL1, NUDT16, GABRB1, UBB, GPCPD1, PMAIP1, NDC80, SERPINC1, DRD2, EEF1A2, CNTFR, NR2E1, DCTN5, HTRA2, IL6ST, FGD5, FZD3, BAZ1B, RHCE, TNS4, SHPK, CMPK1, NUDCD2, SEMA4D, H2BW2, RDH10, PPP2R5A, TXK, GNA12, PLA2G5, DOCK1, AP2M1, DAPK2, TRABD2A, SYN3, ADCY4, DTD2, KIR3DS1, SLC9A1, ID4, RAB38, APOB, AK2, COMP, CNOT8, KAT2B, SPTBN5, SCN8A, TRIM24, IPO5, CFH, PYDC2, TRAPPC6B, COLQ, KLK8, OR2AE1, CHCHD10, AFDN, XIAP, ALPL, RALGAPA2, CUL7, PRPF18, FRZB, HDDC3, GRIK1, GPRC5B, ARL3, HOXB2, USP36, AGFG2, MARCKS, GNAO1, ARK2C, BRCA1, HOXB7, MRPS7, PGAM2, TMED10, SCN1A, NME8, BABAM1, TAOK3, PRKAR2A, CUL3, HAUS1, GATA4, SOCS3, RPLP1, FOXS1, BBS12, CEP295, CXADR, SMARCC2, PYCARD, CD226, AURKC, TIMP2, EDN1, ARPC2, KATNA1, NAALAD2, CRTC2, TLR3, IDO2, NFIC, HMG20A, PRAMEF6, NPBWR1, PHF8, BBS2, HMGA2, HHAT, TDG, CDK5R1, AVIL, PLEK, OPN3, IER3IP1, TOMM7, TPGS1, IGF1, CALCOCO1, OSMR, OR4C12, SF3A2, FGF17, AQP6, ONECUT2, SMTN, PPP1R9A
Column: pone.0200003.s006.txt--Unnamed_743

Genes (197): SINHCAF, AVP, KIFC2, CSF3, DDR1, SERINC1, RHCG, SLC13A4, MYOG, KITLG, FPR3, SLC16A7, RBBP8, SGPL1, CDKN1B, CABP4, NMU, TAF13, NTF3, PRODH2, ADCY8, CAMK2N2, MAP2K1, NEUROD1, AHCY, SQSTM1, TMEM126B, TBCD, ANXA1, AK3, MET, SDIM1, ITGB1, CEP41, DENND3, DMRTC2, CXCL1, STAR, THEM5, MPDU1, NAPG, RPS6KA3, ATP11B, RPS26, RAB3B, IFNA4, SOX3, KRT19, GSTP1, CAV1, OSER1, PTGES2, ACTA1, EI24, BAZ1B, HOXC6, TRADD, GNGT1, AMIGO1, GAS6, SNRPB2, PSMA4, REG3A, MAPK1, SORCS3, TLL1, GHRHR, TCP1, LZTR1, S100B, TRPV3, PAN3, C8B, UNC5C, RAB10, ADAMTS20, IHH, RAB3IP, ZNF737, CREBBP, NOP16, DNAH8, DST, FGF10, PDLIM5, NPC1, DUSP22, ASB2, ADNP2, MAPT, NPM2, WNT11, NMRK2, S100A8, COL6A1, EGR1, OR4F16, PLXND1, CUX2, DACT1, SCD, ADRB2, STXBP6, CCNB1IP1, HLA-DPB1, MT3, FBXO38, STOX1, TAS2R20, ADCYAP1R1, ICOSLG, IFT46, NLRC5, RIPK2, MNT, OPN1SW, RAB32, GLUD1, TRAPPC4, GK, SPEF2, RPS10, UGT1A7, VEGFA, ZDHHC22, RNF4, IL4R, KIFC1, REP15, UQCRFS1, INSIG2, CNOT1, ALOX15B, CALM2, MTOR, GP1BB, DVL3, MSTN, TGFB3, FGF5, ZSCAN32, PRDM5, TMEM115, PUM2, LOXL4, TNFRSF10C, HARS2, SNCA, NETO1, CD86, PLXNB1, SOCS1, NTRK3, CRTC1, NKX2-1, RSKR, NDEL1, ATF1, CRYBB1, ATL1, RIC3, RAB7A, MYO18A, HLA-A, SEMG2, CDK5, OAZ3, C6, CENPM, PALLD, FLRT2, CD34, CCNB2, ATP5F1D, CETN2, CDK19, PIM2, CRTC3, IFNA1, HSF1, PI4K2A, ARPC4, IGBP1, RNF8, POLG, PPP2CA, QSOX2, TNN, KBTBD12, HBA2, RTF1, CYP39A1, TSHZ3, UQCRQ, BLK, EP300, NUP214
Column: pone.0200003.s006.txt--Unnamed_744

Genes (198): ACACB, GRM7, PSMB5, BBS2, RPL3, GRN, FOXJ1, AUP1, SLC6A3, EEF2K, LPGAT1, PRKD2, RELN, MRPS16, NKD2, BTC, MEA1, SLC44A5, CHD8, SLC2A1, DLG4, MMP16, CD40, RHBG, SPOPL, GABRA4, DGKB, IL2RB, MAP2K5, PAFAH1B2, CLN5, FOS, STIM1, MSH2, TP53I11, SH2D3A, OR6N2, FLNA, PYCR3, HAND2, CAV1, MMP11, CC2D1A, TMC1, CDC7, IRF7, GOT1, DRC11L, PIM1, RPL11, BRS3, NUP62, SIDT2, ARHGAP6, CALR, FEM1B, FRMD3, RFLNB, COPS2, PRPS1, SNAI1, WFS1, SLC14A1, SAFB, CAMK2A, ESPL1, TEK, SFRP2, NGFR, REC8, RNF168, KLK7, RCVRN, NR2F2, RILPL1, EIF2AK1, MT3, DLGAP4, SNX10, NLRC5, GDF1, CCDC22, MAPK3, STX2, CFHR5, UFL1, GATA6, NCR1, GMIP, EMC10, RPL30, P2RX3, EHD4, PRKCI, MYO1B, PMPCB, STAT1, CATSPERB, APOE, CBLC, REG3G, ZNF622, GTF2H1, RBAK, FMOD, APOA4, PIP4P2, CFC1, RAP1B, TAB3, PDGFB, SEMA6B, GJB1, SYNRG, ELL3, CXCL9, TLR6, TNFSF14, GLUD2, TRAF2, OR52H1, WNT7A, ZNF365, KBTBD7, ORC3, INHA, DGKI, ITGB1BP1, AZGP1, SPACA3, PTTG1, STK38, ABI1, UBE2B, WT1, AMOT, LRRC15, B3GALNT1, SLC6A9, PHACTR1, DRD3, CDC42, CACNB3, PSMB3, NUP58, F3, GLA, SRSF5, PITPNM1, PRDX4, PKN1, C5, SERPINF2, CERS1, PAX8, HMGCS2, POLR2A, B2M, STOX1, GDF6, SARDH, TAF2, LRRK2, KLHL3, HACD3, FLT4, PXN, EGLN3, WEE2, CTCF, SOCS7, FGF10, PAX2, VASN, FABP3, HDAC6, FEZ1, TSC1, FIGNL2, OVCH2, OR2B3, PSRC1, BLOC1S5, MESP1, HTR2B, CNOT12, OR6X1, PIF1, PRAME, JUP, NFIA, MASTL, GLI2, FGG, RHO, ITGB1, UNC13A, GUCA1B
Column: pone.0200003.s006.txt--Unnamed_745

Genes (196): GABRA3, KRIT1, OR13C4, RAB11FIP2, SHANK3, UBE2D1, MYO1C, TINF2, TRIM40, ACVR1, ZNF496, AXL, WNT9A, RABGGTB, KDM1B, TTLL8, STK3, CDT1, SNAI3, ADAM10, CDK5RAP3, RIPOR2, RPS6KB2, ARPP19, ZNF541, TTC19, MYPN, SYCP3, CARD11, KRT39, FYN, ADIPOQ, NUP205, BMPER, CACUL1, CCT8, CASP3, CCL2, MAPK13, HLA-DMA, LCE2C, CD28, ELMO1, VANGL2, ATP1A1, B3GNT2, RAB2B, PA2G4, GALNT5, EFEMP1, HERPUD1, EDEM1, CYP2A6, C9orf72, APBA1, SNCAIP, FKBPL, UQCR11, JAK2, IL17A, POLR2F, PPP2R1A, GNAQ, COG8, LRFN4, UBA52, STEAP1, DNM2, INTS9, MC1R, ATF4, COL4A1, TNFRSF1A, PDGFRB, RECK, CNGA2, CXADR, TMBIM6, CECR2, IL33, ATF3, KIF20B, SRPX2, TSPAN1, BECN1, ACER3, VIM, GPRC5A, DDX3X, RNASEL, CAMK2D, PRKCB, PKD1, FFAR1, H2AC19, FEZF2, NUP153, OR2V1, LOXL1, EPHA1, CXXC4, ARRB2, TFPI2, RUNDC1, SOX7, DTNA, GLDN, CDO1, PDK1, CENPF, OR1I1, KIF13A, PLA2G15, POLR3E, PLK1, ZEB2, CSGALNACT2, LIF, BID, PXDN, PEX13, CCR2, NEURL1B, CITED2, HNRNPK, SLC5A8, GPER1, GNL1, TBC1D22B, FAM9C, RIMS2, PPRC1, ACOX3, APOL2, PCNA, ELOVL5, DLL1, HES7, SLIRP, PSMD14, MME, OR6K6, DNAJC5, SQSTM1, UBD, BRCA1, MIGA1, RAC1, PAQR7, CLDN6, IFNA5, GPR142, AVP, DEFA1, OR6K2, ARHGAP1, CNR2, CREBBP, TMEM214, OGG1, GNAT3, GLIS2, CNKSR2, MIEF1, H1-4, TERT, CLOCK, SLC38A5, PTCH2, NCOA1, ARSI, FOXF1, AK9, DNAJC3, TNK2, ATF6B, LGR4, ZP3, OR12D3, AP1G1, LEPROT, KCNA5, LYAR, ITCH, NOS2, CACNB4, SLC22A4, DMTN, ELF1, SLC1A2, TRIM21, UNC93B1, FOXD3, ZDHHC17, GC, CHN1
Column: pone.0200003.s006.txt--Unnamed_746

Genes (198): UBB, SLC16A11, TRAF6, IRF9, FGA, MMACHC, UQCRQ, SYT1, OR2G3, WAS, UQCRB, PRKAA1, ARRB1, FNDC3B, TNPO1, THPO, PLK1, CPOX, GPHN, RNF168, SLC22A2, TRAK1, PTGR2, TMEM216, ZNF141, WNT2, RGN, NUDT4, CHRNB4, CDK1, MAGED1, SPRY2, CBX8, GJA8, WNT4, LLGL1, MCM3, PAK5, HSH2D, IL3, GPER1, RGS4, TRIM59, AVPR2, ARF5, PRKCI, TINAGL1, SOCS5, SIPA1, TMPRSS15, SPEF2, DNAJA3, KCNC3, FOXD4L5, INCA1, KNDC1, IL1A, MAX, GADD45GIP1, TWIST1, MID1, TFAM, RPS4X, ADAM8, RAB7A, BAG3, GLUL, RFFL, ARAP3, NOP2, MLYCD, NR4A2, WRAP53, BDKRB1, ALS2, UTP11, AGER, CLEC7A, FKBP7, STON2, CCR6, NSMF, PTEN, B3GNT6, SPACA3, CHGA, TGFBR3, ABL1, APLP1, PACS2, CPT1A, PTGER4, FCN2, SCRIB, SLC30A2, GPRC5B, CST9, EMX1, SZT2, MC2R, WNT5A, SEC62, PRKCZ, TBX2, FOXO1, CRIP3, PIK3R6, VPS18, SPTLC1, DHX34, PPM1F, FMOD, DEPDC7, RPS6KA6, SRM, BMPR1A, POLR3C, PSMG2, GSPT1, NRG1, PER2, RAD54L2, NR4A3, FGF18, TMBIM6, TAOK2, CD164, ACSL1, TCF12, CAMSAP2, C8orf44-SGK3, GCNT2, MICALL2, IFT43, FZD10, PCGF6, ANKLE2, SLC24A1, MYLK, NABP2, REG3A, ZC3H8, NCKAP1, BCAS2, HOOK1, KLRC4-KLRK1, STN1, IGL, UBE2D2, ATP2B2, RXFP3, ALDH1A2, TEP1, PLA2G6, CHM, ASPH, PTPN5, WFDC13, TNFSF18, DTNBP1, NOTCH1, ARFGAP2, RPS25, PKD1, POLR2B, LILRB1, CLIC5, RAB11A, FGFR1, VIPAS39, DHRS4, TMEM165, PKN2, SIDT2, SETX, HIF1A, FIGNL1, DUSP14, MID1IP1, KCNQ1, ETV6, SLC8A1, STOX1, PIANP, HMGN5, PRRX1, GSN, CTSV, F3, ATF1, SMUG1, FOLR2, KIF19, OR5F1, IBTK, CD27, NCAPH, CLDN5
Column: pone.0200003.s006.txt--Unnamed_747

Genes (195): NTRK1, SLC7A9, KIR3DL1, KLF5, PSMA2, KIFC1, FBLIM1, PAX1, OAZ2, CCRL2, DSG1, ZBED3, DCDC2, CERS3, BCL6, ACACB, EEF1A2, NRROS, CNMD, GPR21, AGFG1, FGF7, CADM1, CDK5R1, HCLS1, PICK1, RAD51, FOSB, TPD52L1, EPAS1, IL4, PRKCH, IL6R, PPP2R1B, TRPA1, CD1D, PDCD6, APAF1, GHRL, PRG3, MTOR, NUDT19, OR51G1, PAFAH1B1, RAB3D, GLO1, NECTIN2, VIP, ZACN, EIF4B, EZH2, PDCL3, MCF2L2, SYT7, RBBP4, INSL3, APOB, ARV1, SPDYE5, CALM2, OXSM, ITGA2, PAK5, EPHB1, GK5, SERAC1, COX8C, TNFRSF6B, SLX4, STT3A, MTNR1A, ZNF35, FOLR1, SERPINF2, POLR3A, CDKL2, PPP5C, SOX11, NR4A2, NPPA, ID3, AP1S3, NR2E3, PTGS2, MYOG, IP6K3, CREB3, HSP90AB1, EP300, HDAC3, C4BPB, DHPS, CAMSAP3, KAT2A, MYH8, SEMA4D, POT1, SCRT2, LRP6, CEP63, OR2G2, KLF14, NUBP1, SLC35F6, COPG2, HOXB5, SLC39A4, ARAF, F2RL1, GDF3, CCL2, USP27X, RPL13A, HLA-DRB4, ILF3, UBE2D3, OTX2, FARP2, SRR, PCIF1, GAA, SLC26A3, KMT2A, RPS27, SPTB, GNAI3, PPP2CA, GCNT3, MYBPC3, ATP6AP2, HMG20A, TH, KLHL32, SRCIN1, SGK1, RNF4, FN1, NIFK, LGALS9, C1QC, B3GAT1, POLG, CCKAR, ZHX2, MSH4, MAP3K9, BRSK1, OR6V1, GPLD1, CERK, MICALL2, HLA-DQA2, VPS16, IL12RB1, SLC36A1, KLKB1, EPHA1, MMP2, ANGPT1, DPP4, HELB, TMEM161A, WDR36, GRK1, KLK8, ADGRA2, FGFR1OP2, PEG10, IL36RN, ZNF486, HSF1, NFKB1, AVPR1A, CPEB2, CCKBR, PCBP2, CREB3L2, ITGB1, TBR1, SCARB1, SOX30, NF2, TLR4, FRG1, LIN7C, SIX5, WNT16, TARDBP, IRAK1, RAB4B, VAMP5, PIN1, PCDH8, RXRA, PPP1CC
Column: pone.0200003.s006.txt--Unnamed_748

Genes (197): RBPJ, RFX2, ABL1, HOXD10, PRKACA, CNGA3, ADAM30, ENTPD3, TLR10, PTPRD, DSG2, SEMA3C, SRD5A3, ERRFI1, IST1, PTGER4, OR7C2, MMS19, AMOT, ITGB3, DYRK1A, ACVRL1, CHRNB3, NOTCH3, ZGLP1, OR10C1, PRDX2, RAD21L1, DPM3, SIRT1, AVPI1, ESRRG, SMARCAD1, CENPU, ZC3H12A, SLIT2, RIC8A, ACSL6, ITGB3BP, UBE2J2, SHANK1, ASPSCR1, BCL2L11, CCS, NAIP, MSH2, CKM, PSD4, IFT46, PAM16, CAMKK2, H2BC11, PICALM, UBB, TTC28, AKAP6, UBE2E1, SIPA1L1, FOXB1, CSF1, THOC6, PSMG2, ANAPC10, MAPT, FSHR, INTU, TKFC, ELOVL3, MRPL22, MAPK9, HPS1, RNASEH1, IL17RD, ONECUT1, TGFB1I1, SCX, RAB11A, KIT, ACAD10, SOCS6, ABLIM2, PECAM1, NPFF, CHMP4A, CTLA4, CHRM1, RPL6, HDAC6, THRB, HLA-F, SPEG, LUM, MST1R, ECM1, BTN2A2, WASF2, CHST9, ASPH, CCL1, OR1G1, NR2C1, PEMT, SLC23A1, TEK, ANKIB1, ZMYM4, SMO, IL2, OR2C3, CSF2RB, RAB33A, IL34, NPPA, ACTC1, PTPA, DRD4, CLDN4, DLG4, CXCL2, RUBCN, DNM1, XCL1, CNTN2, ACSL1, RPL39L, TRPM8, GHSR, PTPRN2, INTS10, PAM, TNNC1, RXRG, POLA2, ZNF280B, CD27, DAPK1, SLC34A2, CARD8, PTGIR, SRD5A2, TLK2, LAMA5, FOXR2, MMP2, ERG, CASP8, MTRR, STK36, GSTM2, SLC39A12, MTAP, LARP1, NECTIN2, KCNK16, IRF8, CX3CL1, ABCC8, HOXB4, FAR2, TFDP1, RPS3, CAMK2D, PLAAT5, ABCE1, NDUFA2, MTDH, RPA4, NDUFAB1, MRPL44, PSME1, ARFGAP1, MLST8, ALKBH5, BAX, F2R, P2RX5, CDC34, AGER, MAP1B, KRT17, ANGPTL3, EZH2, UTP18, INVS, MAP4K3, ALCAM, FERMT3, SASH3, SLC39A10, FCER1A, IL13, PTPN11, APOA2, DPY19L4, NANOS1, F3, RNF14
Column: pone.0200003.s006.txt--Unnamed_749

Genes (196): ABCA7, RASGRP1, CTIF, CNN2, FOXH1, BCAS1, OR6C6, ASAP1, DNAJC2, HAO1, PLCG1, TSC2, SIN3A, ID2, PKDREJ, NCR1, PIK3R1, VCAN, KIF24, WHAMM, KLRB1, CDC50A, SOS1, ACYP1, SETDB2, PLA2G10, AMPH, APOA4, INPP5B, PRRX1, NDUFS8, KLF9, PIBF1, CAV3, DCXR, SHPK, C4A, DEFB128, MRPS5, TLR2, DNM1, SECISBP2, UBE2E2, ASPN, FOXC2, POLR2F, CDKN2A, WDR72, BMPR1A, HLA-C, ACTN4, SYNGAP1, DGCR6, OR5V1, ZNF219, PLA2G3, MGST1, COL7A1, U2AF2, ALDH7A1, JPH3, PHB2, SAMHD1, EGLN2, NDRG4, TOX2, SP6, GPX1, SERPINA4, PSMA3, PTGS2, LINGO1, DNPH1, CTNNB1, KCNN3, BRCA2, FGF16, GNB1, RHOG, MUC6, CLCN2, PABPC4, CDK1, BAMBI, MIEF1, ARL6IP5, GNAI2, NMUR1, LDHB, RAC3, ROPN1B, EPHB2, SYN1, TH, RAD50, UBE2I, ANOS1, CD151, CUX1, CERT1, DUSP10, TIRAP, PEX6, IL6ST, HAX1, RB1, LRRTM3, ATXN7L3, ZNF350, PRLR, NPY5R, RFFL, CDH17, ARHGEF2, CHRD, CPXM2, ETFDH, SLC4A1, MUC15, SAP130, PIAS1, TMIGD2, FBLN1, ITGA2B, ATR, TAP1, FANCA, POLR1C, BAIAP2L2, PPARG, H4C11, ATP7A, CCL1, GPR20, FCER2, BCAT1, CAST, E2F1, KIF14, RAB3GAP1, USP21, ARL6, TMLHE, ST6GAL1, ZBED6, PPM1G, IKBKB, IRAK1, DGKI, SMARCB1, PLEKHA7, COG4, ITGA2, NCOR1, LPIN2, CSK, CALM2, VLDLR, AKAP8, EIF3F, DBF4B, KCNIP3, OR8H1, TMEM38A, TBX1, CILK1, AUH, H3C15, SRC, NEXN, MYOF, ZNF273, SSTR5, SYNCRIP, OPN4, SH3BGRL3, SPINK5, SARDH, RPS6KB1, CDKN1C, RAP2B, PANK2, TUBB1, ABCG2, EPHA8, MCCC1, SRGAP1, NPEPPS, WNT2B, GRIK1, MKKS, SLC30A3, LIG4, ATP6V0C, OLIG3, SFTPD
Column: pone.0200003.s006.txt--Unnamed_750

Genes (197): UGT3A1, KLHL41, STRIP1, HLA-DRB4, PPARD, RNF25, TLR8, FOSL1, H1-6, INS, GFRA3, ZNF117, SNX31, CDK12, TMEM127, RNASEL, NRAP, SNUPN, HDAC6, STAG3, REEP4, SNX9, RPA4, CDK6, DEFB129, RPL41, DDX20, RRP7A, RASA1, GABRB1, CIRSR, KIF20B, PLEKHG4B, RAC2, CTNNA1, GRK1, FMN1, RPL26, NPPA, ZNF536, SMARCA4, GAS6, CKAP4, TAS2R43, ALDH1L1, MTFP1, TSPO, SCNN1A, NEDD4, ESR2, BARHL2, RFFL, SNX12, RXRA, SELENON, IKBKE, PALMD, PMS1, RBM8A, NR2C1, UBE2C, IL5, DUOXA1, GABRB3, CST11, LCAT, CRKL, SIRT2, DDIT3, PRAMEF8, ATP7A, FGF6, ST13, MTOR, SCGB3A1, RFLNA, CASP10, DPY19L2, UBA52, SOS2, SLC5A1, USP19, EIF2S1, FLOT1, SPTBN2, MASTL, SET, TEKT3, HSP90AA1, BCR, OR2B2, TNC, ABCA7, VPS4A, GRIN1, TUBB4A, CALM3, PKDCC, MEPCE, MED24, CNOT12, MRTFA, PRKD2, PROCR, PRKACG, ERCC3, RNF40, PTK2B, TBCD, DAB2IP, CLTC, EPOR, CNTNAP1, RND2, CD40, LDLRAD4, OTULIN, SFRP4, RPS15, CALCOCO1, ZNF365, ABCC11, NIBAN2, ALAD, RRP9, DGAT1, OR10J5, SLCO3A1, AP4E1, P2RY12, NPM1, PRKAG2, PSMD10, RAB11B, NT5C2, RORC, OR2D3, CHMP2B, SNCA, IFNA2, PDGFA, NEURL1, EXOC1, NPC1, REEP2, SOD1, ATP5F1B, WNT7B, C1RL, HPD, ITGA9, WEE1, HTR5A, TOPBP1, PLA2G5, NCOR2, AGRP, PRKN, DMTN, PDPK1, MT3, NCOA4, EDEM2, RUVBL1, ACSBG1, DCAF1, PARL, SMPD1, PDC, PIK3R5, TRPV5, PIK3CB, MS4A3, UBE2G1, TRPM4, SUPT3H, DNAJB6, KLHL7, NOX1, OR13C5, DNAH5, GNRH1, SPTA1, ITGB3, OFD1, LIF, RFT1, CERS2, SLC1A1, TTK, BLK, CHRNA3, PROC, CA2, ABL2, DXO, GTF3C5
Column: pone.0200003.s006.txt--Unnamed_751

Genes (195): PHOX2B, ANAPC7, MKKS, DHFR, BCAP31, AK4, TIMM44, TOMM20, PRKCZ, NLRP6, TSPY4, TSPAN33, SLC9A9, PXN, RECQL, PPP1R9B, ATP2B1, HOMER3, AIF1, PHB1, SULF2, SNF8, CDC73, PSMB9, PROKR1, SHANK3, TP53, MTBP, IL17RC, H2AX, CDX2, PUS7L, OSMR, USH1C, VPS33A, UBE2G2, PALS1, ACKR3, UPK3A, ACE, NOTCH1, CDK14, RHCE, NTN3, PTCD2, CDC20, TAAR8, TBC1D4, CPT1C, BEX3, PRKAB2, HMOX1, SCN7A, BIRC5, SPOCD1, GMFB, CSF2, TWF1, TGFBR1, PDE6D, GDF2, TIA1, CD28, PDS5A, GCNT7, UBA2, ADCK2, WFIKKN2, DUSP16, CSN2, MYBL1, SCD5, GGT6, L3MBTL1, ART1, PC, TNC, IDE, TGFB2, PRKD3, PNLIPRP3, DACT3, LCN1, MNAT1, OVCA2, RP2, EIF2AK4, PTGER2, TRPT1, EN1, PARP10, SNU13, IFNA5, ABCB9, CASQ2, RGMB, PPP1R9A, ATP5IF1, TP73, INPP5D, PRF1, DNAJC5, SMAD9, TRPV4, TGFB1, RBPJ, ATP5ME, KIT, FCAR, HCN2, GRID2IP, ELMO1, CFAP410, ENPP1, UFL1, SEMA3G, OPN1SW, SST, STK4, CADPS2, INSM1, FNIP2, GRM7, ITSN1, KCNIP3, KDM4D, MYH13, SMG1, CRY1, ATF7IP, PKN3, FADD, OSBPL8, BMP7, SKIL, GZMA, ELF4, INSIG2, CHRM1, PTPN6, ARL6IP5, TRERF1, BCO2, KCNA5, MTERF4, GJA5, TLR9, SPN, PRLR, CNOT8, PAX8, SLC39A12, PAK1, FYN, PGA3, S1PR2, SPTBN5, GP5, ADGRA1, TBX20, MTHFD1L, HLA-B, UBC, C8G, B4GALT4, UTRN, IFNGR2, LYST, APOO, GNAT1, SPECC1L, TBX3, SH3PXD2B, BLOC1S6, HCFC1, CHRNB4, IFT56, STRN4, ZSWIM2, CSRP1, PTPRN, AKR1C3, GYG2, TMED2, KIF14, NOX4, CD27, IQSEC3, IRAK2, SNX1, RPL3, NLRP3, FZD3, P2RX7, ITGB8
Column: pone.0200003.s006.txt--Unnamed_752

Genes (195): COA6, VAPA, IL6R, ARRB1, MAP2K7, H4C11, HRG, HHEX, EDA, FAM9A, SLC25A40, CIDEB, ZBTB4, CARM1, GNRHR, SAMHD1, VAV2, TNFRSF10A, NDUFB10, ZIC3, YIF1A, STAT3, CIDEA, HIPK2, GRM5, SMN2, MYO1C, GRM7, SNAI1, TMEM59, RPS6KA3, EGFR, GGTA1, EEF1E1, HCK, TRIM21, ASIC1, NKX6-1, MYO9B, MTCH2, KLF2, SERPINB13, F12, RELT, TMED7, CRIPTO, OR2T4, UBE2A, MYO3B, DHX30, CFTR, STAMBP, FGF2, CLCN5, BEST2, TBC1D2B, RNF128, SLC13A5, GNG10, SNX25, GCK, CEACAM5, MDFI, TH, UGT1A10, TLR7, GRIN3A, LMTK2, PLCD3, ADIPOQ, GLS2, TIAM1, GABBR1, OSM, NR2E1, PDGFA, KHDRBS1, GPRC5A, GDF6, LPCAT1, ABCC8, NKX2-2, ZKSCAN2, ANKRD27, PTPRK, DLD, RNF111, MAPK3, TOLLIP, RASAL1, NEFH, GGPS1, CETN3, KLHL4, CYS1, GRIK2, WNT4, ZNF649, OR2T11, BARD1, NAPG, VIM, PPP1CC, SURF1, FXR2, C11orf24, EVA1A, LSAMP, IFNL1, GIMAP6, RAC1, SNAI2, CHAF1A, COX6B1, FZD3, CEP152, BECN1, MCEE, KIF3C, TRPV4, DECR1, CXCL8, DLG1, RPS28, CHTOP, TG, PPARG, THAP1, IKZF2, PDCD10, EPHA8, ZNF224, H2BC5, SYNGR4, UBE2H, HSP90AA1, ADAM9, CHRNA4, ACAN, PPP4R2, NENF, UCP2, IRF5, CDKN2D, CAV2, CNPY3, CCL25, ACP6, FAP, PHF7, SEMA3A, RHO, PIP4K2A, KNSTRN, TTC21B, OR8U1, DDX5, PIDD1, DPP4, OLIG2, IPO13, HSPA1A, PIP5K1B, AGBL2, OR1A1, FZD6, TRIB2, GNRH1, C2CD5, CYP4F2, CGAS, STAU2, NEK2, RIPK1, SERPINH1, MAPK11, SP1, PPP1R9B, TAF7, SYT1, PLA2G6, CABYR, CALHM6, GPR78, TNC, KCNJ8, MYRFL, HEY2, AKT1, PDIA4, SSTR1, AIMP1, PLA2G10, DLST, RPS24
Column: pone.0200003.s006.txt--Unnamed_753

Genes (198): BNIP3, CRTAM, G3BP1, INS, MTARC2, CTSF, GPR21, YWHAE, CRABP1, APOBEC3F, EIF4G1, WNK2, ADCY6, BIRC5, RPL29, MAU2, TWF1, SSTR2, KAT2B, CAST, RAPGEF2, CX3CR1, HTR2A, PIP5K1A, PSMD10, MTNR1A, RNF20, P2RY13, LGI3, MESP1, SEMA3A, E2F7, F2RL1, FGF2, NKX3-1, NTRK3, ASB2, RAB7A, SMYD3, EPHX1, ATF3, MATN1, CARD19, EPHA7, FPGT, LIG3, SLC6A8, YWHAG, SNCA, CELA3A, SSB, SLC45A2, SLC23A1, SERPINF1, GUCA1A, PRKN, CCL8, GLMN, NEK9, CNGB3, PRKAG2, FLOT1, ADORA2A, INHBB, KCNIP4, CACNA2D1, WNT8A, GPRC5A, MYLK3, CSPG5, BAD, TCF21, CDK2, RPL8, CYTL1, CCNB1IP1, DUSP10, CD84, PTPRZ1, RAB26, DHCR24, PRDM1, FAM234A, OR2C3, GRIP1, IVNS1ABP, BCKDK, TRIM11, TMED10, PFKP, TAL1, NFATC2, PPARGC1A, CD300A, TATDN1, IL17F, CHRNB3, ETS2, PSMB6, OR1D4, OR2G2, PAPOLB, STAT3, VPS25, IDUA, GOLGA2, PDGFD, GCC2, DDN, C8G, TMEM9B, VAMP7, CLIP3, PLD2, CNGA4, KIF15, OTX2, TMEM178A, OR5H1, KCND3, ANAPC11, ABCC4, ZNF202, SCAMP1, PRKD1, ABL1, FZD8, AXIN1, PYCARD, ACVR1B, TBC1D20, KIR2DS5, CDKN1A, ITSN1, EID2, SLC25A40, TNNC1, SGSM3, IL11, SLC16A14, LRMDA, MRPS5, MAP2K5, PIK3R1, NPHP3, PLA2G2A, AACS, NONO, PIM2, LIPH, NUMBL, ACSM6, BLOC1S3, FGFR2, BMX, CALCRL, HMOX1, KLHL28, TAF10, CDH1, GRM1, TNFSF10, LMNA, NUP62, ZIC2, CCDC28B, FOXD1, WNT5A, TLR10, H3C8, VAV3, RNF114, HDGFL3, PLB1, SART3, ZNF541, PSTPIP1, DDX52, ING5, HDAC6, PAX2, MIXL1, AIF1, KARS1, RANBP1, TACSTD2, NRK, CUL3, PIK3CD, TMX3, TNXB, GNAI1, SARAF, PFN3, CLK2, ZNF263, EDN1, HLA-DPA1
Column: pone.0200003.s006.txt--Unnamed_754

Genes (199): RIPPLY2, B3GAT3, NF1, SLC7A2, NTSR1, NADK2, SLIRP, SMG1, AGAP2, CCDC88C, CDC6, PTK2B, TLR9, UBR5, TBX18, UQCRQ, CREBBP, TBC1D17, HPGD, PRL, CDC23, VPS4A, BMPR1A, NUDT1, HMBOX1, LIN7B, FOXB2, TEAD4, IBTK, WLS, RABGAP1L, KIF2C, LATS2, MEF2C, FBLN1, SRF, ERP29, ADRB3, SOX8, DYNC1I2, GABRA3, CDK5, RPS29, RPL36A, RRAGA, NUP160, CARD10, CRTAM, SHC1, KIF26B, HNRNPU, CD34, OGG1, ADIPOR1, PTGER4, LRP12, ALDH3A1, KRTAP11-1, RAPGEF3, PAQR5, PPP1R15A, MSH2, CHRNA9, CIB2, LOC102724197, SMAD3, GATAD2A, NOS2, UFD1, CD3E, BLM, MC4R, NGF, OR1B1, XBP1, ICAM1, CLCF1, AP3S2, KLF4, EPPIN, EIF4EBP2, EPHB2, MAST1, HMG20A, EIF2AK1, COA6, CAPRIN1, COX7A1, ATP9B, ATP5IF1, CASP14, CDC42, NAGK, BRPF3, NUP93, HSPD1, TMEM39A, EIF4E, PRNP, UBE2L3, FAP, RFWD3, KAT6A, OGN, BGLAP, GPR21, EHD2, OR5A2, ST14, ATF2, FANCD2, PHF19, XRCC2, PFKFB3, STXBP6, CRTC1, SLC25A33, DNM2, NR4A3, NR1H2, EOMES, LAT, TRAF2, KCNJ2, DAPK3, PSMA1, MADCAM1, ZMYM3, LMBR1L, CDC14A, PPARG, THUMPD3, FGF1, BAD, RTCB, ITIH6, CLIP3, COA3, RBMX, SOX30, RAB34, SPAST, PLXNB2, CERS3, AGT, SHH, GNAT1, C5, GPRC5D, BLK, NGFR, SRPRB, RPL11, SLC6A2, OR4X2, GAS6, PDCD1LG2, OR4C16, PLN, CASK, IDE, MTDH, ATP5MC2, NOG, SIK2, BMP7, ELP1, TNFSF18, PIK3C3, OR1D5, TNK1, RGN, NAAA, PAWR, DNASE1, ACTRT1, CEP70, ARFGEF1, HCAR2, CYP4A11, BAK1, TAF1, ADM, PRPF3, CFAP263, AR, SSTR3, AP1M1, MTMR2, RNF139, TRPM6, ABAT, ZNF397, FOXA1, SPPL3, GFRA1, TGFB3, AHCYL1, BMP8A
Column: pone.0200003.s006.txt--Unnamed_755

Genes (196): SERPINB3, IRF2BPL, PRKD2, POFUT3, PTEN, CD44, SLC17A1, GRM6, STK36, FCER1G, ANTXR2, RAB8B, NOS2, IL23A, ETV3L, FZR1, CXADR, USP36, TBC1D22A, CUL3, TMOD2, ASCC3, HOXC11, ACO1, HGF, ATP1B1, INPP5B, ELL2, SNCAIP, HCAR1, CRK, PSMA6, IQGAP1, POR, MVP, UBC, OR9Q1, IRF7, ANKS1B, SAE1, CHRNE, SSTR4, KLK6, RPL6, VAPA, MCL1, KIF13A, VAX2, NMNAT2, DEFB108B, USO1, MLX, FABP7, H3C13, NEK2, MSX2, ATP9B, CSNK1A1, TIRAP, PSMC5, HOXA5, WWP1, SEC13, TKFC, TP63, JAM3, API5, EIF1, GLB1, NAT10, SLC6A20, NME2, HIBCH, HIPK2, HCN3, KCNK18, PKP2, CXCL3, MEN1, RGS3, PSME3, ANK2, OR7A10, CES2, SAFB2, MSX1, HLA-DQA2, OR11G2, EHD1, SFT2D1, FOXRED1, PIH1D1, VPS39, ADGRG1, EGR1, DNMT3B, XPOT, ZNF121, CLPB, IRF8, OSBPL8, TTLL6, CYP11A1, PAXIP1, SLC10A2, KYAT3, PDGFB, SFRP1, SCG5, JPH4, CCDC22, CALCA, PPP2CA, OR1E1, ALOX15B, STMN2, MGAT2, MTM1, BBS2, LMNA, OR52N1, MYL3, GAB1, TAS2R19, CCL5, RPS27L, CD83, PLA2G4C, PTPN12, DIAPH1, DGKZ, TRPA1, DNAJC13, GIMAP1, PDE5A, HSF1, CATSPERB, LYZ, SLC1A1, AIF1, ARNT2, SIGMAR1, HLA-C, LIMS1, RHOG, UBE2N, FBXO17, CREM, POLD4, ABCA9, RASGRP1, TFAP4, SUGT1, CDC5L, MEP1A, PATL2, SLIT2, CLIP3, DSCAM, TYR, OTUB1, LYN, PIK3R1, PDCD1, NPLOC4, NCK1, SGPP2, RPL17, DCP1A, ERBB4, GNAS, ADAT1, RGS14, ASIC3, SIK1, TTYH1, MAP4K4, DPPA3, DHX38, IQGAP3, HLA-DRB1, NR1H2, TAF7, SDK2, TET2, KIF5B, DAXX, NRXN1, SRP68, SP100, HOXB13, HEXB, KEAP1, CA2, ANLN, DBNL
Column: pone.0200003.s006.txt--Unnamed_756

Genes (198): PIGH, ATP11C, UBE2V2, ZMAT3, FGF6, CEP85, AIFM1, PLAG1, TAS2R30, PAK2, IFNA1, ATP13A1, PLSCR1, MLST8, SFRP1, LRP5, RAB11B, CEP63, SCX, IL3RA, ITGB1, PDCD6IP, IKBKB, BAG5, RICTOR, RGMA, OPA1, CSTB, MBTD1, CASP9, PRKCQ, MUC20, CTDSP1, UTP25, SPART, ROCK2, GYS2, CA2, IFNA6, NDUFA9, MYO7A, FKBP4, CABP1, ENPP2, P2RX3, OR1E2, NCKIPSD, OPRM1, BECN1, GRIN3B, DSP, WRN, HOOK3, NMRK2, CEBPB, TAP2, BBS10, ITPR3, HDHD2, EDN3, ELOC, SKIC2, GBF1, TCF15, OMP, OR4M2, TOB2, PINK1, RNF187, TP53, FSTL3, USP34, PSME2, RUFY3, NOTCH1, USP11, SCT, FN1, CMPK1, DEPTOR, PSME4, SSTR5, ASXL2, CXCL11, IFNA16, CHMP7, S100A4, FSCN1, SOCS1, OR1D5, CDK16, AOPEP, SNAP29, IL15, ALKBH7, RPGR, HAND2, PPP2R3B, SCG2, TUBB2A, DYNLT1, MBD4, DDX41, PSMD13, ATR, UGT1A7, ARFGAP3, SNW1, ARPC3, S1PR1, NFAT5, CCDC62, RECQL5, MINK1, ITGA4, ATM, PLA2G4C, SERPINA1, MFRP, FEM1A, EPS8, HSPA8, DGKA, CBLL1, TRIM73, BRD4, SIX4, RACGAP1, FURIN, TBC1D14, SAMD8, PHB1, CHAC2, CERS6, SLC13A5, CD40LG, DMBT1, SLC7A1, ZDHHC8, SEC61A1, LACRT, PNKD, HSPA1B, CROCC, TLR7, HNMT, SLC25A34, ZIC1, PITRM1, LPAR1, TSHZ3, KRT3, NR3C1, KIF5B, STK3, CS, THEM4, HMGA2, C2, AP2M1, USH2A, SLC7A2, NCOR1, EOMES, EDNRA, TOR1AIP2, SQSTM1, DAB2IP, GATA5, RAD23A, NKAP, CATSPER4, DAZAP1, TNK1, HSH2D, NMU, HMGXB3, TCAF2, KLK7, DSEL, RAB2A, RPAIN, FKBP1B, ATP2C2, CCNL2, RIMS3, CUL7, CLDN17, AHCYL1, KCNA4, PSMD1, FASTKD4, INPPL1, FOSL2, CAB39, PSMA1, IFRD1, HDAC4
Column: pone.0200003.s006.txt--Unnamed_757

Genes (197): SNTG1, RPL3, MAPKAPK5, CLRN1, UQCC3, TRPT1, ITGAE, WWP1, DAB2, FCGR3B, CIAO3, CDK2, CACNA1B, CXCR6, IRX1, PIK3CA, APOA1, SEMG2, GPI, CD24, RIT2, HES1, NEDD8, OR1G1, MLH1, MTHFD1L, CTSK, KAT2A, ZC3HAV1, SH3BP4, ATP1A4, PTPRD, CHL1, GATA6, FIS1, TBL1X, NOS1AP, OGT, DHTKD1, PDCD1, MEN1, ACOXL, CLCA1, SENP8, KIF14, TLE6, INO80B, ZDHHC9, CD274, S100A12, NPPC, RIN1, ESR2, CTNNBIP1, BAG4, KCNB1, JTB, POLD1, MFN2, BRS3, PINK1, PROX1, VIP, OR14L1, TNIP3, VIL1, SPHK1, GGCX, RNF138, GRIN2A, MYH10, SLC9A3, CORO7, F10, MTHFR, PRKAR2B, RBM3, CLEC4G, ZSCAN26, KIF1C, TAF13, TYRP1, PRKAG3, CKLF, MYT1L, VLDLR, FGF23, TBK1, OR4K1, MDM4, CKB, SYN1, NOS1, FOXRED1, WNT10A, PSMG2, KIF3C, ACAP2, ARPC5, PPP1R16A, CCL3, OR51V1, GOLGA6B, KIF5C, LRRC4B, PPEF2, MAP4K2, FPR1, FGG, ACVR1B, SLC5A7, AKT3, CUL4B, TFAP2A, CCDC85B, WDPCP, PRDX5, RFWD3, ENTR1, TLR7, SERPINB2, COBL, NEURL4, PALM, MRPS35, MRGPRX2, SPNS2, ISG20, ATP1A2, BCAR1, BMX, CDS1, TPGS1, GBX2, FOXI1, AKAP4, TNFRSF9, UMODL1, DICER1, SRD5A1, TRPC6, CHRND, PPA2, NDUFA10, ERBB4, AMPD3, MC4R, SEC11C, AMOT, LDLR, APP, FAM162A, NXNL1, HIF1AN, SLC25A13, ZFAT, ATP5F1A, IGF1, TBR1, UBE3A, ZNF506, TIPE2, DNM1, PPP1R1B, HSD17B10, SUPV3L1, OR3A3, NUDC, HLA-DRB4, SPG7, TWIST1, SOX2, STK31, PLAG1, GPR37L1, SOD1, TRIM32, SPATA19, TRIM67, RNF40, SLAMF6, GDF7, WLS, OR6Y1, ANXA2, MRPS28, PSMF1, LTBP1, NR2F2, AK9, ATXN3, CNOT8, SKIL, IL4, CD4, NDFIP2, ESR1
Column: pone.0200003.s006.txt--Unnamed_758

Paper: PMC6049916 (part 121 of 145)
